Source: Rummagene, which extracts columns of genes from supplementary tables. Genes are given as human symbols even where the study used another organism, and not in the table's order.

Genes (19): PLCG2, NFKB2, TNFRSF13B, GATA2, ICOS, CXCR4, SKIC3, CR2, CD81, TNFSF12, CD19, MOGS, TNFRSF13C, NFKB1, IRF2BP2, TRNT1, MS4A1, CTLA4, CARD11
Column: 41598_2021_Article_87898.nxml--Gene
Caption: (California, United States) platform via a custom designed multi-gene panel (QIAseq Targeted DNA Custom Panels—CDHS-**1**)  Inheritance patterns of selected genes according to OMIM databaseCARD11CD19CD81CR2CTLA4CXCR4GATA2ICOSIRF2BP2MOGSMS4A1NFKB1NFKB2PLCG2TNFRSF13BTNFRSF13CTNFSF12TRNT1TTC37

Paper: PMC8050305
